Paper: PMC12087038
Gene lists read by software from the paper's tables and supplementary files (Rummagene). Names were converted to human gene symbols, whatever the organism studied; row order is not kept.

Column: 13073_2025_1475_MOESM2_ESM.xlsx-Table_S2-Unnamed_7
Genes (209): A2M, ACTA2, ADIRF, AHNAK, ALCAM, ALDH1A1, ALDH3A1, ANGPTL7, ANXA1, ANXA2, APOD, APP, AQP3, AQP5, ARPC3, ARRDC3, ASPH, ATP10B, ATP5F1E, B2M, C19orf33, CA12, CA3, CALM1, CALML3, CAST, CD74, CD82, CD9, CEACAM5, CEMIP, CHI3L1, CLEC2B, CLTB, CLU, COL12A1, COL17A1, COL4A3, COL8A1, COX5B, COX6C, COX7C, COX8A, CRABP2, CRNN, CRTAC1, CSTA, CSTB, CTSB, CTSD, CTSV, CXCL14, CXCL17, DAPL1, DCN, DSP, ELL2, ENO1, F3, FABP5, FTH1, FTL, FXYD3, GAPDH, GJA1, GJB2, GSN, GSTP1, H1-2, HEBP2, HLA-A, HLA-B, HLA-DRA, HLA-DRB1, HSPB1, HTRA1, IER3, IFITM3, IGFBP2, IGFBP5, IGFBP6, IGFBP7, IL1RN, ITM2B, IVL, KERA, KRT10, KRT12, KRT13, KRT14, KRT19, KRT3, KRT4, KRT5, KRT6A, LCN2, LDHA, LGALS3, LUM, LYNX1-SLURP2, LYPD2, LYPD3, MAL, MGARP, MGLL, MGP, MIF, MMP3, MRPL33, MT-ATP6, MT-CO1, MT-CO2, MT-CO3, MT-CYB, MT-ND1, MT-ND2, MT-ND3, MT-ND4, MT-ND4L, MT-ND5, MT-ND6, MT2A, MYH11, MYL6, MYL9, MYLK, MYOC, NCCRP1, NDUFB1, NQO1, NUPR1, PCP4, PERP, PITX1, PLA2G2A, PLCB4, POLR2J3, POU6F2, PRDX5, PRELP, PTGDS, RGS2, RGS5, RHCG, RPL13A, RPL21, RPL26, RPL27A, RPL3, RPL34, RPL37, RPL37A, RPLP0, RPLP1, RPS12, RPS14, RPS18, RPS19, RPS20, RPS23, RPS24, RPS27, RPS29, RPS6, RPS8, S100A10, S100A11, S100A14, S100A4, S100A6, S100A7, S100A8, S100A9, SAA1, SAT1, SCD, SCEL, SDC1, SELENOM, SERPINA3, SERPINB1, SFN, SLC2A1, SLC4A11, SLPI, SOD2, SPINK5, SPRR1A, SPRR1B, SPRR3, SUB1, TACSTD2, TAGLN, TGFBI, TIMP3, TKT, TMPRSS11B, TMSB10, TMSB4X, TNFSF10, TPD52L1, TPM1, TPT1, TXN, UPK3BL1, UQCRH, UQCRQ, VAMP8, VIM

Column: 13073_2025_1475_MOESM2_ESM.xlsx-Table_S3-Unnamed_7
Genes (1194): ABCE1, ABHD5, ABRACL, ACKR3, ACSL4, ACTB, ACTG1, ACTN1, ADAMTS1, ADH5, ADI1, ADIRF, ADRB2, ADRM1, AFMID, AGFG1, AGR2, AGRN, AHR, AIMP1, AJUBA, AK1, AK2, AKAP9, AKIRIN1, AKR1A1, AKR1C1, AKR1C2, AKR7A2, ALDH1A1, ALDH2, ALDH3A1, ALDH3A2, ALDH7A1, ALKBH7, AMD1, ANGPTL4, ANK3, ANKRD10, ANKRD37, ANXA1, ANXA11, ANXA2, AOPEP, APEX1, AQP3, AREG, ARF4, ARF6, ARG2, ARHGAP10, ARHGAP35, ARHGDIB, ARID5B, ARIH1, ARL3, ARL4C, ARL4D, ARL5B, ARL6IP1, ARL8B, ARLN, ARPC1A, ARPC2, ASCL2, ASPH, ATF2, ATF3, ATF4, ATG12, ATN1, ATP1A1, ATP1B1, ATP1B3, ATP5F1A, ATP5F1E, ATP5IF1, ATP5MC1, ATP5ME, ATP5MF, ATP5MJ, ATP5MK, ATP6V1B2, ATRAID, ATXN2L, AUTS2, AVPI1, B2M, B4GALT1, BAD, BAG1, BAG3, BAIAP2, BASP1, BAZ2B, BBLN, BBOX1, BCAM, BCAS2, BCL3, BCL6, BEND5, BEX2, BEX3, BEX4, BHLHE41, BIRC3, BLOC1S1, BOC, BPTF, BRD2, BST2, BTF3L4, BTG1, BTG2, BTG3, BUD23, BUD31, BZW1, C11orf96, C12orf57, C19orf33, C1GALT1, C1R, C1S, C1orf56, C3, C6orf62, C9orf78, CA12, CACYBP, CALM1, CALM2, CALML3, CALR, CANX, CAPG, CAPN1, CAPNS2, CAPZA1, CARHSP1, CASP3, CAST, CAV1, CAVIN1, CBR1, CBR3, CBX4, CCAR1, CCDC12, CCDC51, CCDC59, CCDC80, CCL2, CCL20, CCN1, CCN2, CCND1, CCND2, CCNL1, CCT8, CD44, CD47, CD55, CD74, CD82, CDC42, CDC42EP4, CDC42SE1, CDH3, CDK2AP1, CDK6, CDKN1A, CDKN1C, CDKN2AIP, CEBPA, CEBPB, CEBPD, CEMIP2, CFAP20, CFAP251, CFAP298, CFAP97, CHCHD10, CHD1, CHD3, CHD4, CHL1, CHMP1B, CHURC1, CIB1, CIRBP, CITED2, CITED4, CKB, CKS2, CLCA2, CLDN4, CLDND1, CLEC2B, CLSTN1, CLTB, CLU, CNIH4, COA3, COL17A1, COL7A1, COMT, COPZ2, COX16, COX17, COX6A1, COX6B1, COX6C, COX7A2, COX7B, COX7C, COX8A, COXFA4L2, CPVL, CRABP2, CREBBP, CRIM1, CRTAC1, CRYAB, CSKMT, CSRNP1, CSRP1, CSRP2, CST3, CSTB, CTDSPL, CTNNAL1, CTSB, CTSF, CTSL, CTSV, CXADR, CXCL1, CXCL10, CXCL14, CXCL17, CXCL2, CXCL8, CYBRD1, CYCS, CYP24A1, CYSTM1, DAPL1, DARS1, DBP, DCN, DCTN2, DDAH2, DDB2, DDIT3, DDR1, DDX21, DDX5, DEGS1, DENND2B, DENND2C, DHRS1, DHRS7, DHX36, DKK3, DLK2, DLL1, DNAJA1, DNAJA4, DNAJB1, DNAJB4, DNAJB6, DSG1, DSG3, DSP, DST, DUS1L, DUSP1, DUSP14, DUSP23, DUSP5, DUSP6, DUT, DYNC1H1, DYNLL1, ECHS1, ECI2, ECSIT, EDF1, EEF1A1, EEF1D, EEF1G, EEF2, EFNA1, EFNB2, EGR1, EGR2, EGR3, EHD1, EI24, EID1, EIF1, EIF1B, EIF2S2, EIF3E, EIF3G, EIF3J, EIF3L, EIF4A3, EIF4G2, EIF5, EIF5A, EIF5B, ELF3, ELOB, ELOC, EMP1, EMP2, EMX2, ENO1, ENSA, EPB41L1, EPC1, EPHA2, EPHB6, ERF, ERICH5, ERO1A, ERP29, ESF1, ESRRA, ETHE1, ETS2, EWSR1, EZR, F3, FABP5, FAM110C, FAM53C, FAT2, FBLN1, FBXW7, FCGRT, FERMT1, FGFR2, FGFR3, FHL2, FLNA, FMC1, FMNL2, FMO1, FOS, FOSB, FOXC1, FOXN3, FOXP2, FOXQ1, FRAT2, FTH1, FTL, FXYD3, G3BP1, G3BP2, GABARAP, GABARAPL2, GADD45A, GADD45B, GADD45G, GALNT2, GAMT, GAPDH, GAS1, GAS6, GEM, GGNBP2, GJA1, GJB2, GLA, GLCE, GLRX5, GLUL, GNAI2, GNAI3, GNAS, GNG5, GOLGB1, GPHA2, GPNMB, GPR68, GPRC5C, GPX2, GPX4, GRINA, GSN, GSTK1, GSTM3, GSTO1, GSTO2, GSTP1, GTF2B, H1-10, H1-2, H1-3, H1-4, H2AC25, H2AC6, H2AX, H2AZ1, H2AZ2, H3-3A, H3-3B, H4C3, HAPSTR1, HBEGF, HBP1, HCAR2, HCAR3, HEBP1, HERPUD1, HES1, HES4, HES5, HEXIM1, HIF1A, HIGD2A, HINT2, HIVEP3, HLA-A, HLA-B, HLA-C, HLA-DMA, HLA-DPA1, HLA-DPB1, HLA-DRA, HLA-DRB1, HM13, HMGB1, HMGB2, HMGN2, HMGN3, HNRNPA0, HNRNPA1, HNRNPA2B1, HNRNPAB, HNRNPDL, HNRNPF, HNRNPH1, HNRNPH3, HNRNPM, HOPX, HSBP1, HSBP1L1, HSP90AA1, HSP90AB1, HSP90B1, HSPA1A, HSPA1B, HSPA2, HSPA5, HSPA8, HSPB1, HSPB8, HSPD1, HSPE1, HSPH1, ICAM1, ID1, ID2, ID3, ID4, IDI1, IER2, IER3, IER5, IER5L, IFFO2, IFI16, IFI27, IFI27L2, IFI6, IFITM1, IFITM2, IFITM3, IFNGR1, IFNGR2, IFRD1, IGBP1, IGF1R, IGFBP2, IGFBP3, IGFBP5, IGFBP7, IL18, IL1RN, IL20, IL20RB, IL6, ILF2, IMP3, ING1, INTS6, IP6K2, IRF1, IRF2BP2, IRF9, IRS2, ISCU, ITGA6, ITGB1, ITM2B, ITPKC, IVNS1ABP, JAG2, JDP2, JMJD6, JPT1, JUN, JUNB, JUND, JUP, KAT6B, KDM6B, KDM7A, KIF13A, KITLG, KLF10, KLF13, KLF2, KLF3, KLF4, KLF5, KLF6, KLHL15, KNOP1, KPNA2, KRR1, KRT10, KRT13, KRT14, KRT15, KRT16, KRT17, KRT18, KRT19, KRT4, KRT5, KRT6A, KRT7, KRT8, KTN1, LAG3, LAMA3, LAMA5, LAMB3, LAMB4, LAMTOR1, LAMTOR4, LAPTM4A, LBH, LDHA, LGALS1, LGALS3, LGALS3BP, LGALS7B, LGALSL, LGR6, LIMA1, LMAN1, LMNA, LMO4, LRATD1, LRG1, LRIG3, LRPAP1, LRRC23, LRRC8A, LSM4, LSM5, LSP1, LUZP1, LY6D, LYPD3, MACF1, MAFB, MAFF, MAGED2, MAGOH, MAP1LC3B, MAP2K2, MAPKAPK2, MAPRE1, MARCKSL1, MAT2A, MBD6, MCL1, MEIS1, MEIS2, METAP2, METTL9, MGARP, MGME1, MGST1, MIDN, MIF, MKNK2, MLF1, MLF2, MLLT6, MMP1, MMP10, MOXD1, MPC1, MPC2, MPHOSPH8, MPZL2, MRFAP1, MRPL11, MRPL18, MRPL34, MRPL43, MRPL52, MRPL54, MRPS26, MRPS34, MSI2, MSLN, MT-ATP6, MT-ATP8, MT-CO1, MT-CO2, MT-CO3, MT-CYB, MT-ND1, MT-ND2, MT-ND3, MT-ND4, MT-ND4L, MT-ND5, MT1X, MT2A, MTCH1, MTRFR, MTX1, MXD4, MYADM, MYC, MYCBP2, MYL12B, MYL6, MYL6B, MYLIP, MYLK, MYOF, NABP1, NACA, NAMPT, NAP1L1, NASP, NBDY, NCKAP5L, NCOA7, NCOR2, NDRG1, NDUFA1, NDUFB1, NDUFB10, NDUFB4, NDUFB5, NDUFB9, NDUFC2, NDUFV2, NECTIN4, NEU1, NFE2L2, NFIA, NFIB, NFIC, NFIL3, NFIX, NFKBIA, NFKBIZ, NGRN, NHERF1, NHP2, NHSL3, NINJ1, NOL3, NOLC1, NOP10, NOP53, NOTCH1, NPC2, NPM1, NPPC, NQO1, NR1D1, NR1D2, NR2F2, NR4A1, NR4A2, NR4A3, NRARP, NSA2, NT5DC1, NTRK2, NUDC, NUDT14, NUPR1, NXN, NXT1, OAT, OCIAD1, ODC1, OSER1, OSR2, OSTF1, OTX1, OVOL1, OXA1L, P4HB, PA2G4, PAICS, PAK2, PAM16, PAX6, PBX1, PCBP1, PCF11, PCMTD1, PCP4L1, PDCD6, PDLIM1, PEBP1, PER1, PER2, PER3, PERP, PET100, PEX39, PFDN4, PFDN5, PFN1, PGAM1, PGK1, PHACTR4, PHGDH, PHLDA1, PHLDA2, PHLDA3, PHPT1, PIM3, PITHD1, PKM, PKP3, PLAAT4, PLAU, PLAUR, PLEC, PLEKHA1, PLEKHF2, PLK2, PLTP, PLXNB2, PMAIP1, PNKD, PNN, PNP, PNRC2, POLE4, POLR2A, POLR2L, POMP, POSTN, PPA1, PPIB, PPIF, PPP1CB, PPP1R10, PPP1R12B, PPP1R14B, PPP1R15A, PPP1R1B, PRDX1, PRNP, PSAT1, PSIP1, PSMA4, PSMA6, PSMB5, PSMB9, PSMC5, PSMD9, PSME2, PTBP3, PTMA, PTMS, PTPRF, PTRHD1, PTS, PURA, PXDC1, PYCARD, RAB31, RAB34, RAB4A, RABAC1, RABGAP1L, RAC1, RACK1, RALGDS, RAP2B, RAPGEF5, RARG, RASD1, RASL11A, RASSF6, RBBP6, RBBP8, RBFOX2, RBM25, RBM3, RBM39, RBM4, RBMX, RERG, REST, RETREG1, REX1BD, RGS16, RGS2, RHEB, RHOB, RHOD, RHOV, RIOK3, RIPK4, RNASEK, RNASET2, RND3, RNF103, RNF13, RNF145, RNF227, RNF39, RNF7, RNMT, ROMO1, RPL10, RPL10A, RPL12, RPL13, RPL14, RPL15, RPL19, RPL21, RPL22L1, RPL23, RPL23A, RPL24, RPL26, RPL27A, RPL28, RPL3, RPL31, RPL35, RPL36, RPL36A, RPL36AL, RPL37A, RPL38, RPL39, RPL5, RPL8, RPLP0, RPLP2, RPS11, RPS14, RPS15A, RPS16, RPS18, RPS19BP1, RPS2, RPS20, RPS21, RPS24, RPS26, RPS28, RPS3, RPS3A, RPS4X, RPS5, RPS6, RPS8, RPS9, RPSA, RRAD, RSBN1L, RSL24D1, RSRP1, RTF2, RTN4, S100A10, S100A11, S100A13, S100A14, S100A16, S100A2, S100A4, S100A6, S100A8, S100A9, S100P, SACK1A, SAP18, SAP30, SARAF, SAT1, SAT2, SBDS, SCARA3, SCIN, SDC4, SDCBP, SDF2L1, SDR16C5, SEC61G, SELENOK, SELENOM, SELENOS, SEMA4A, SEPHS2, SERBP1, SERF2, SERP1, SERPINB1, SERPINB5, SERPINE1, SERPINE2, SERPINF1, SERPINH1, SERTAD1, SERTAD3, SET, SF1, SF3B6, SFN, SFPQ, SFRP1, SGK1, SH3BGRL3, SIGIRR, SINHCAF, SIPA1L1, SIRT1, SIVA1, SLC12A2, SLC1A5, SLC20A1, SLC23A2, SLC25A3, SLC25A33, SLC25A36, SLC25A5, SLC25A6, SLC26A2, SLC2A1, SLC2A3, SLC2A4RG, SLC38A2, SLC39A6, SLC3A2, SLC48A1, SLC4A7, SLC6A6, SLCO4A1, SLFN5, SLIRP, SLPI, SLTM, SMDT1, SNAI1, SNAI2, SNCA, SNCG, SNRPB, SNRPD1, SNRPF, SNRPG, SNRPN, SOCS1, SOCS3, SOD1, SOD2, SON, SOX15, SOX4, SOX9, SPAG7, SPAG9, SPARCL1, SPATS2, SPATS2L, SPINK5, SPRY1, SPSB3, SPTSSA, SQOR, SQSTM1, SRSF2, SRSF3, SRSF5, SRSF7, SRSF9, SS18L2, SSPN, SSR4, STARD5, STAT1, STING1, STMN1, STOM, STRAP, STUB1, STX10, SUMO3, SURF1, SYNE2, SYNPO2, SYT8, SYTL1, TACC1, TACSTD2, TAF7, TAF9, TAGLN2, TAPBP, TATDN1, TAX1BP3, TBCA, TBCB, TCEA3, TCEAL9, TCF25, TCF4, TCP1, TECR, TEF, TENT5A, TENT5C, TFAP2A, TFAP2C, TFRC, TGFBI, TGIF1, TGM1, THBS1, TIMP1, TIMP3, TINCR, TIPARP, TKT, TLE5, TM4SF1, TM9SF3, TMBIM6, TMED10, TMED2, TMEM123, TMEM141, TMEM14B, TMEM14C, TMEM160, TMEM219, TMEM220, TMEM237, TMEM256, TMEM258, TMEM265, TMEM33, TMEM50A, TMEM91, TMPRSS11D, TMPRSS4, TMSB10, TMSB4X, TNFRSF10D, TNFRSF18, TNFRSF21, TNFSF10, TNNI2, TNNT3, TNRC6B, TOB1, TOB2, TOPORS, TP53AIP1, TP73, TPI1, TPT1, TRA2A, TRA2B, TRAF4, TRIB1, TRIM28, TRIM8, TRIP6, TRIR, TRMT10C, TSC22D1, TSC22D2, TSC22D3, TSEN34, TSPAN14, TSPYL2, TSTD1, TUBA1A, TUBA1B, TUBA1C, TUBA4A, TUBB, TUBB2A, TUBB3, TUBB4B, TUSC1, TXN, TXNDC17, TXNIP, TXNRD1, TYMP, TYW3, UBAC1, UBB, UBC, UBE2B, UBE2E3, UBE2S, UBL5, UBXN1, UFC1, UGDH, UGP2, UNC50, UPK3BL1, UPP1, UQCR10, UQCR11, UQCRQ, VAMP2, VAPA, VDAC1, VEGFA, VEGFC, VGLL4, VIM, VIPR1, VIT, VMA22, VPS4B, VPS51, VSNL1, WASF2, WEE1, WNT4, WSB1, WTAP, YBX3, YME1L1, YPEL5, YWHAE, YWHAZ, ZBED11, ZBTB10, ZBTB38, ZBTB44, ZBTB7A, ZBTB7B, ZC2HC1A, ZC3H12A, ZC3HAV1, ZFAND2A, ZFAND5, ZFP36, ZFP36L1, ZFP36L2, ZFYVE21, ZMYND8, ZNF326, ZNF331, ZNF428, ZNF503, ZNF703, ZNF750, ZNF830

Column: 13073_2025_1475_MOESM2_ESM.xlsx-Table_S4-Table_S4_Differentially_expressed_genes_of_different_corneal_basal_subsets
Genes (869): A4GALT, ABLIM1, ACAP2, ACKR3, ACTN1, ADH5, ADH7, ADI1, ADIRF, ADM, AGL, AHNAK, AHNAK2, AKAP12, AKR1A1, AKR1B1, AKR1C1, AKR1C2, ALDH1A1, ALDH3A1, ALDH7A1, AMPD3, ANGPTL7, ANKRD37, ANXA5, ANXA7, APOBEC3A, APOBEC3B, APP, AQP3, ARL3, ARL4A, ARL4C, ARL5B, ARL6IP1, ARLN, ARPC2, ARPC3, ARPC5L, ARRDC3, ASAH1, ASCL2, ASPH, ATF3, ATOX1, ATP1B3, ATP5F1E, ATP5IF1, ATP5ME, ATP5MJ, ATP5MK, ATP6V0C, ATP6V1B2, ATP6V1F, ATP6V1G1, AVPI1, B2M, B4GALT5, BAG1, BASP1, BBOX1, BCAM, BCKDHA, BCL2L13, BCL3, BEND5, BEX3, BGN, BHLHE41, BICDL2, BIRC3, BMP7, BNIP3L, BOC, BRI3, BSG, BTF3L4, BTG1, BTG2, BUD31, BZW1, C11orf96, C12orf75, C18orf32, C19orf33, C1QBP, C1orf56, CA12, CACNA1A, CALD1, CALM1, CALM2, CALML3, CAPNS1, CAPNS2, CAPS, CARHSP1, CAST, CAV1, CAV2, CAVIN1, CAVIN3, CBR1, CCDC12, CCDC51, CCDC57, CCDC85B, CCK, CCN1, CCNL1, CCT2, CD24, CD55, CD63, CD74, CD81, CD82, CD99, CDC42, CDC42SE1, CDH13, CDKN1A, CDKN1C, CDKN2B, CDKN2D, CDV3, CEBPD, CELF2, CFD, CHCHD10, CHL1, CHMP1B, CHMP5, CIB1, CIRBP, CITED2, CKB, CLCF1, CLDN4, CLDN7, CLEC2B, CLIC3, CLINT1, CLMB, CLSTN1, CLTB, CLU, CMIP, CNN3, CNTN4, COA3, COL17A1, COL18A1, COL7A1, COLEC12, COMT, COMTD1, COX14, COX17, COX6A1, COX6B1, COX6C, COX7A1, COX7A2, COX7B, COX8A, COXFA4L2, COXFA4L3, CPEB4, CPVL, CPXM2, CRB3, CRIM1, CRIP1, CRLF1, CRTAC1, CRYAB, CSRP2, CST3, CSTB, CTNNAL1, CTNND1, CTSB, CTSC, CTSD, CTSF, CTSL, CTSS, CTSV, CTSZ, CXADR, CXCL17, CXXC5, CYBRD1, CYP26A1, DAAM1, DAPL1, DBI, DBP, DCDC1, DCXR, DDIT3, DDX21, DDX5, DEFB1, DENND2C, DGUOK, DHCR24, DHRS1, DKK4, DLL1, DNAJB6, DSC2, DSC3, DSG1, DSG3, DSP, DST, DUSP5, DYNLL1, DYNLT3, EDIL3, EEF1D, EEF1G, EFEMP1, EFHD2, EFNA1, EGF, EGLN1, EHF, EID1, EIF3E, EIF3J, EIF4A1, EIF5B, EIF6, ELF3, ELOB, ELOC, EMP2, ENO1, ENSA, EPAS1, EPHA2, EPN2, EPPK1, ERICH5, ERO1A, ETHE1, ETS2, EXOC6, EXOSC7, EXPH5, EZR, F11R, FA2H, FABP4, FABP5, FAM107B, FAM177A1, FAM3B, FAM3D, FAT1, FBL, FBXO27, FBXO32, FBXW11, FGFBP1, FGFR3, FGGY, FHOD3, FIS1, FLNA, FOS, FOSB, FOSL2, FSCN1, FTH1, FUS, FXYD3, G6PD, GABARAPL2, GADD45B, GAMT, GAPDH, GAS1, GATM, GCHFR, GDPD2, GID8, GIPC1, GJA4, GJB2, GJB4, GLO1, GLRX, GLTP, GLUL, GNA15, GNB2, GPC1, GPI, GPM6A, GPNMB, GPX4, GRHL1, GRIN2A, GSN, GSTA4, GSTM3, GSTO1, GSTP1, H1-10, H1-2, H2AJ, H4C3, HAGH, HCAR2, HCAR3, HCFC1R1, HEBP2, HERPUD1, HES1, HES4, HES5, HIGD1A, HINT2, HLA-B, HLA-C, HLA-E, HM13, HMGN3, HNRNPA2B1, HNRNPH3, HNRNPU, HOPX, HRK, HSD17B2, HSD17B8, HSP90AA1, HSP90B1, HSPA1B, HSPA2, HSPA5, HSPB1, HSPD1, HSPE1, HTATIP2, HTRA1, ID1, ID3, IER2, IER3, IER5, IER5L, IFI16, IFI27L2, IFI30, IFI6, IFIT1, IFITM1, IFITM3, IFNGR1, IGFBP2, IGFBP6, IGFBP7, IKZF2, IL18, IL1RN, IL20RA, IL20RB, IMPA2, IMPDH2, IRF1, IRF2, ISCU, ITGA2, ITGA3, ITGA6, ITGB1, ITGB4, ITGB8, ITM2B, ITPKC, IVNS1ABP, JAG1, JAG2, JPT1, JUN, JUNB, JUP, KCNMA1, KCNN4, KLF10, KLF3, KLF5, KLHL21, KLK11, KLK5, KLK8, KRT13, KRT14, KRT15, KRT16, KRT17, KRT18, KRT19, KRT24, KRT3, KRT5, KRT6A, KRTCAP2, LAD1, LAMA3, LAMB1, LAMB3, LAMP1, LAMP2, LAPTM4A, LCN2, LDAF1, LDHA, LFNG, LGALS1, LGALS3, LGALS3BP, LGALS7B, LGALSL, LIMS1, LIPA, LIPH, LMNA, LMO4, LRATD1, LRIF1, LRP4, LRPAP1, LRRC8D, LSP1, LY6D, LY6E, LYPD1, LYPD2, LYPD3, LYRM9, MAB21L1, MAL2, MAPK13, MARCKS, MARVELD1, MAT2A, MBNL2, MCL1, MDH2, MDK, METRNL, MGARP, MGST2, MGST3, MIB2, MIDN, MIEN1, MMP28, MOCS2, MOXD1, MPZL2, MRPL33, MSLN, MSMO1, MT-ATP6, MT-CO1, MT-CO3, MT-CYB, MT-ND1, MT-ND2, MT-ND3, MT-ND4, MT-ND4L, MT-ND5, MT1E, MT2A, MTCH1, MUC15, MUC16, MUC20, MXRA7, MYADM, MYC, MYCBP2, MYH14, MYO1B, NAP1L1, NASP, NBEA, NBEAL2, NDRG1, NDUFA6, NDUFAF3, NDUFB1, NDUFB4, NDUFC1, NDUFS7, NDUFV2, NECTIN1, NECTIN4, NEDD9, NFE2L2, NFIB, NGRN, NHERF1, NME3, NMRK1, NOL3, NOS2, NOTCH3, NQO1, NR1D1, NR2F2, NR2F6, NR4A1, NRARP, NRG1, NSA2, NSG1, NTRK2, NUAK2, NUDT14, NUDT8, NUPR1, ODC1, OSTF1, OTUD1, OVOL1, P4HA2, PAIP2, PARK7, PAWR, PAX6, PAXX, PBX1, PCBP1, PCP4L1, PDCD4, PDGFA, PDIA6, PDLIM1, PDPN, PDZK1IP1, PEBP1, PER1, PERP, PET100, PGAM1, PGCKA1, PGK1, PHGDH, PHLDA2, PHLDA3, PHPT1, PID1, PIK3IP1, PITX1, PKIB, PKP1, PLAAT4, PLAU, PLBD1, PLEKHA5, PLEKHN1, PLIN3, PLK2, PLK3, PLLP, PLPP2, PMVK, PNISR, PNKD, PNRC1, POLD4, POLR1D, POLR2H, POLR2I, PPA1, PPCS, PPDPF, PPIB, PPP1CB, PPP1R14C, PPP1R15A, PPP2R5C, PRDX4, PROM2, PRR13, PRRG4, PRSS23, PRUNE2, PRXL2A, PSAT1, PSMC5, PTBP3, PTMA, PTMS, PTPRF, RAB10, RAB11A, RAB25, RAB2A, RAB9A, RAC1, RACK1, RALA, RALGDS, RAN, RAP2B, RASGRF1, RASSF6, RB1, RBM3, RBM39, RBM47, RBPJ, RBX1, RDX, RER1, RETREG1, REX1BD, RGS2, RHBDL1, RHCG, RHOB, RHOBTB3, RHOC, RHOU, RHOV, RIOK3, RNASEK, RNASET2, RND3, RNF39, RNH1, ROMO1, RPAIN, RPL13, RPL13A, RPL17, RPL18A, RPL22L1, RPL26, RPL27A, RPL29, RPL31, RPL32, RPL34, RPL35, RPL36, RPL36A, RPL38, RPL39, RPL4, RPL6, RPL7, RPL7A, RPLP0, RPS10, RPS12, RPS15A, RPS16, RPS17, RPS18, RPS19, RPS2, RPS20, RPS21, RPS23, RPS27, RPS27A, RPS28, RPS3, RPS3A, RPS4Y1, RPS5, RPS6, RPS6KA3, RPS8, RPS9, RTN3, S100A10, S100A11, S100A13, S100A14, S100A2, S100A4, S100A6, S100A8, S100P, SACK1A, SARAF, SAT1, SBDS, SCARA3, SCEL, SCGB2A1, SCNN1A, SDC1, SDCBP2, SDF2L1, SDR16C5, SEC61G, SEC63, SELENOK, SELENOM, SELENOW, SERF2, SERINC5, SERPINE1, SERPINF1, SFN, SFRP1, SGPP2, SH2D4A, SH3BGRL3, SH3GLB2, SH3RF1, SINHCAF, SLC20A1, SLC26A2, SLC2A1, SLC2A4RG, SLC38A2, SLC3A2, SLC47A2, SLC60A1, SLC75A1, SLC7A11, SLC7A8, SLPI, SLURP1, SMAGP, SMDT1, SMIM13, SMIM19, SMIM22, SMIM5, SNAI2, SNCG, SNRPN, SOD1, SOX9, SPAG7, SPARC, SPATS2L, SPINK5, SPINK7, SPINT2, SPOCK1, SPON1, SPTSSA, SRP9, SRSF3, SRSF5, SRSF7, SRSF9, STAP2, STK35, STON2, STUB1, STX11, SUCO, SULF2, SULT2B1, SURF1, SYNE1, SYT8, TACSTD2, TAF10, TAX1BP1, TBCA, TCEA3, TENM2, TFPI2, TGFBI, TGM1, TGM2, THBD, THBS1, TIMP1, TKT, TLE5, TM7SF2, TMBIM4, TMED3, TMEM123, TMEM134, TMEM141, TMEM154, TMEM219, TMEM238, TMEM256, TMEM265, TMEM40, TMEM54, TMEM91, TMPRSS11D, TMPRSS4, TMSB10, TMSB4X, TNFRSF12A, TNFSF10, TNNT1, TNNT3, TOB1, TOLLIP, TP53I3, TPD52, TRA2B, TRAPPC6A, TRIM29, TRIM8, TRIOBP, TRPM4, TSC22D3, TSNAX, TSPAN1, TSPAN14, TSPAN15, TSPAN4, TSPO, TSTD1, TTC39C, TUBA1A, TUBA4A, TUBB, TUBB3, TWF1, TXN, TXNDC17, TXNIP, TXNRD1, TYMP, UBC, UBE2D2, UBE2E3, UPK1B, UPK3BL1, UQCR10, UQCR11, UQCRQ, VAMP2, VAMP8, VAV3, VGLL4, VIM, VIT, VPS28, WASF2, WDR54, WLS, WNK2, WNT10A, WNT4, XPC, ZBED11, ZFP36, ZFP36L1, ZKSCAN1, ZNF385A, ZNF428, ZNF593, ZNF750

Column: 13073_2025_1475_MOESM2_ESM.xlsx-Table_S4-Unnamed_7
Genes (887): A4GALT, ABLIM1, ACAP2, ACKR3, ACTN1, ADH5, ADH7, ADI1, ADIRF, ADM, AGL, AHNAK, AHNAK2, AKAP12, AKR1A1, AKR1B1, AKR1C1, AKR1C2, ALDH1A1, ALDH3A1, ALDH7A1, AMPD3, ANGPTL7, ANKRD37, ANXA5, ANXA7, APOBEC3A, APOBEC3B, APP, AQP3, ARL3, ARL4A, ARL4C, ARL5B, ARL6IP1, ARLN, ARPC2, ARPC3, ARPC5L, ARRDC3, ASAH1, ASCL2, ASPH, ATF3, ATOX1, ATP1B3, ATP5F1E, ATP5IF1, ATP5ME, ATP5MJ, ATP5MK, ATP6V0C, ATP6V1B2, ATP6V1F, ATP6V1G1, AVPI1, B2M, B4GALT5, BAG1, BASP1, BBOX1, BCAM, BCKDHA, BCL2L13, BCL3, BEND5, BEX3, BGN, BHLHE41, BICDL2, BIRC3, BMP7, BNIP3L, BOC, BRI3, BSG, BTF3L4, BTG1, BTG2, BUD31, BZW1, C11orf96, C12orf75, C18orf32, C19orf33, C1QBP, C1orf56, CA12, CALD1, CALM1, CALM2, CALML3, CAMK2N1, CAPNS1, CAPNS2, CAPS, CARHSP1, CAST, CAV1, CAV2, CAVIN1, CAVIN3, CBR1, CCDC12, CCDC51, CCDC57, CCDC85B, CCK, CCN1, CCNL1, CCT2, CD24, CD55, CD63, CD74, CD81, CD82, CD99, CDC42, CDC42SE1, CDH13, CDKN1A, CDKN1C, CDKN2B, CDKN2D, CDV3, CEBPD, CELF2, CFD, CHCHD10, CHL1, CHMP1B, CHMP5, CIB1, CIRBP, CITED2, CKB, CLCF1, CLDN4, CLDN7, CLEC2B, CLIC3, CLINT1, CLMB, CLSTN1, CLTB, CLU, CMIP, CNN3, CNTN4, COA3, COL17A1, COL18A1, COL7A1, COLEC12, COMT, COMTD1, COX14, COX17, COX6A1, COX6B1, COX6C, COX7A1, COX7A2, COX7B, COX8A, COXFA4L2, COXFA4L3, CPEB4, CPVL, CPXM2, CRB3, CRIM1, CRIP1, CRLF1, CRTAC1, CRYAB, CSRP2, CST3, CSTA, CSTB, CTNNAL1, CTNND1, CTSB, CTSC, CTSD, CTSF, CTSL, CTSS, CTSV, CTSZ, CXADR, CXCL14, CXCL17, CXXC5, CYBRD1, CYP26A1, DAAM1, DAPL1, DBI, DBP, DCDC1, DCXR, DDIT3, DDX21, DDX5, DEFB1, DENND2C, DGUOK, DHCR24, DHRS1, DKK4, DLL1, DNAJB1, DNAJB6, DSC2, DSC3, DSG1, DSG3, DSP, DST, DUSP5, DYNLL1, DYNLT3, EDIL3, EEF1D, EEF1G, EFEMP1, EFHD2, EFNA1, EGF, EGLN1, EGR1, EHF, EID1, EIF3E, EIF3J, EIF4A1, EIF5B, EIF6, ELF3, ELOB, ELOC, EMP2, ENO1, ENSA, EPAS1, EPHA2, EPN2, EPPK1, ERICH5, ERO1A, ETHE1, ETS2, EXOC6, EXOSC7, EXPH5, EZR, F11R, FA2H, FABP4, FABP5, FAM107B, FAM177A1, FAM3B, FAM3D, FAT1, FBL, FBXO27, FBXO32, FBXW11, FGFBP1, FGFR3, FGGY, FHOD3, FIS1, FLNA, FOS, FOSB, FOSL2, FSCN1, FTH1, FTL, FUS, FXYD3, G6PD, GABARAPL2, GADD45B, GAMT, GAPDH, GAS1, GATM, GCHFR, GDPD2, GID8, GIPC1, GJA4, GJB2, GJB4, GJB6, GLO1, GLRX, GLTP, GLUL, GNA15, GNB2, GPC1, GPI, GPM6A, GPNMB, GPX4, GRHL1, GRIN2A, GSN, GSTA4, GSTM3, GSTO1, GSTP1, H1-10, H1-2, H2AJ, H4C3, HAGH, HCAR2, HCAR3, HCFC1R1, HEBP2, HERPUD1, HES1, HES4, HES5, HIGD1A, HINT2, HLA-B, HLA-C, HLA-E, HM13, HMGN3, HNRNPA2B1, HNRNPH3, HNRNPU, HOMER3, HOPX, HRK, HSD17B2, HSD17B8, HSP90AA1, HSP90B1, HSPA1B, HSPA2, HSPA5, HSPB1, HSPD1, HSPE1, HTATIP2, HTRA1, ID1, ID3, IER2, IER3, IER5, IER5L, IFI16, IFI27L2, IFI30, IFI6, IFIT1, IFITM1, IFITM3, IFNGR1, IGFBP2, IGFBP3, IGFBP6, IGFBP7, IKZF2, IL18, IL1RN, IL20RA, IL20RB, IMPA2, IMPDH2, IRF1, IRF2, ISCU, ITGA2, ITGA3, ITGA6, ITGB1, ITGB4, ITGB8, ITM2B, ITPKC, IVNS1ABP, JAG1, JAG2, JPT1, JUN, JUNB, JUP, KCNMA1, KCNN4, KLF10, KLF3, KLF5, KLHL21, KLK11, KLK5, KLK8, KRT13, KRT14, KRT15, KRT16, KRT17, KRT18, KRT19, KRT24, KRT3, KRT4, KRT5, KRT6A, KRTCAP2, LAD1, LAMA3, LAMB1, LAMB3, LAMP1, LAMP2, LAPTM4A, LCN2, LDAF1, LDHA, LFNG, LGALS1, LGALS3, LGALS3BP, LGALS7, LGALS7B, LGALSL, LIMS1, LIPA, LIPH, LMNA, LMO4, LRATD1, LRIF1, LRP4, LRPAP1, LRRC8D, LSP1, LY6D, LY6E, LYPD1, LYPD2, LYPD3, LYRM9, MAB21L1, MAL2, MAPK13, MARCKS, MARVELD1, MAT2A, MBNL2, MCL1, MDH2, MDK, METRNL, MGARP, MGST2, MGST3, MIB2, MIDN, MIEN1, MMP28, MOCS2, MOXD1, MPZL2, MRPL33, MSLN, MSMO1, MT-ATP6, MT-CO1, MT-CO2, MT-CO3, MT-CYB, MT-ND1, MT-ND2, MT-ND3, MT-ND4, MT-ND4L, MT-ND5, MT1E, MT2A, MTCH1, MUC15, MUC16, MUC20, MXRA7, MYADM, MYC, MYCBP2, MYH14, MYO1B, NAP1L1, NASP, NBEA, NBEAL2, NDRG1, NDUFA6, NDUFAF3, NDUFB1, NDUFB4, NDUFC1, NDUFS7, NDUFV2, NECTIN1, NECTIN4, NEDD9, NFE2L2, NFIB, NGRN, NHERF1, NME3, NMRK1, NOL3, NOS2, NOTCH3, NQO1, NR1D1, NR2F2, NR2F6, NR4A1, NRARP, NRG1, NSA2, NSG1, NTRK2, NUAK2, NUDT14, NUDT8, NUPR1, ODC1, OSTF1, OTUD1, OVOL1, P4HA2, PAIP2, PARK7, PAWR, PAX6, PAXX, PBX1, PCBP1, PCP4L1, PDCD4, PDGFA, PDIA6, PDLIM1, PDPN, PDZK1IP1, PEBP1, PER1, PERP, PET100, PGAM1, PGCKA1, PGD, PGK1, PHGDH, PHLDA2, PHLDA3, PHPT1, PID1, PIK3IP1, PITX1, PKIB, PKP1, PLAAT4, PLAU, PLBD1, PLEKHA5, PLEKHN1, PLIN3, PLK2, PLK3, PLLP, PLPP2, PMVK, PNISR, PNKD, PNRC1, POLD4, POLR1D, POLR2H, POLR2I, PPA1, PPCS, PPDPF, PPIB, PPP1CB, PPP1R14C, PPP1R15A, PPP2R5C, PRDX4, PROM2, PRR13, PRRG4, PRSS23, PRUNE2, PRXL2A, PSAT1, PSMC5, PTBP3, PTMA, PTMS, PTPRF, RAB10, RAB11A, RAB25, RAB2A, RAB9A, RAC1, RACK1, RALA, RALGDS, RAN, RAP2B, RASGRF1, RASSF6, RB1, RBM3, RBM39, RBM47, RBPJ, RBX1, RDX, RER1, RETREG1, REX1BD, RGS2, RHBDL1, RHCG, RHOB, RHOBTB3, RHOC, RHOU, RHOV, RIOK3, RNASEK, RNASET2, RND3, RNF39, RNH1, ROMO1, RPAIN, RPL13, RPL13A, RPL17, RPL18A, RPL22L1, RPL26, RPL27A, RPL29, RPL31, RPL32, RPL34, RPL35, RPL36, RPL36A, RPL38, RPL39, RPL4, RPL6, RPL7, RPL7A, RPLP0, RPS10, RPS12, RPS15A, RPS16, RPS17, RPS18, RPS19, RPS2, RPS20, RPS21, RPS23, RPS27, RPS27A, RPS28, RPS3, RPS3A, RPS4Y1, RPS5, RPS6, RPS6KA3, RPS8, RPS9, RTN3, S100A10, S100A11, S100A13, S100A14, S100A2, S100A4, S100A6, S100A8, S100A9, S100P, SACK1A, SARAF, SAT1, SBDS, SCARA3, SCEL, SCGB2A1, SCNN1A, SDC1, SDCBP2, SDF2L1, SDR16C5, SEC61G, SEC63, SELENOK, SELENOM, SELENOW, SERF2, SERINC5, SERPINB1, SERPINE1, SERPINF1, SFN, SFRP1, SGK1, SGPP2, SH2D4A, SH3BGRL3, SH3GLB2, SH3RF1, SINHCAF, SLC20A1, SLC26A2, SLC2A1, SLC2A4RG, SLC38A2, SLC3A2, SLC47A2, SLC60A1, SLC75A1, SLC7A11, SLC7A8, SLPI, SLURP1, SMAGP, SMDT1, SMIM13, SMIM19, SMIM22, SMIM5, SNAI2, SNCG, SNRPN, SOD1, SOD2, SOX9, SPAG7, SPARC, SPATS2L, SPINK5, SPINK7, SPINT2, SPOCK1, SPON1, SPTSSA, SRP9, SRSF3, SRSF5, SRSF7, SRSF9, STAP2, STK35, STON2, STUB1, STX11, SUCO, SULF2, SULT2B1, SURF1, SYNE1, SYT8, TACSTD2, TAF10, TAX1BP1, TBCA, TCEA3, TENM2, TFPI2, TGFBI, TGM1, TGM2, THBD, THBS1, TIMP1, TKT, TLE5, TM7SF2, TMBIM4, TMED3, TMEM123, TMEM134, TMEM141, TMEM154, TMEM219, TMEM238, TMEM256, TMEM265, TMEM40, TMEM54, TMEM91, TMPRSS11D, TMPRSS4, TMSB10, TMSB4X, TNFRSF12A, TNFSF10, TNNT1, TNNT3, TOB1, TOLLIP, TP53I3, TPD52, TRA2B, TRAPPC6A, TRIM29, TRIM8, TRIOBP, TRPM4, TSC22D3, TSNAX, TSPAN1, TSPAN14, TSPAN15, TSPAN4, TSPO, TSTD1, TTC39C, TUBA1A, TUBA4A, TUBB, TUBB3, TWF1, TXN, TXNDC17, TXNIP, TXNRD1, TYMP, UBC, UBE2D2, UBE2E3, UPK1B, UPK3BL1, UQCR10, UQCR11, UQCRQ, VAMP2, VAMP8, VAV3, VGLL4, VIM, VIT, VPS28, WASF2, WDR54, WLS, WNK2, WNT10A, WNT4, XPC, ZBED11, ZFAND2A, ZFP36, ZFP36L1, ZFP36L2, ZKSCAN1, ZNF385A, ZNF428, ZNF593, ZNF750

Column: 13073_2025_1475_MOESM2_ESM.xlsx-Table_S5-Table_S5_Differentially_expressed_genes_of_different_stromal_cell_subsets
Genes (348): ABCA9, ABI3BP, ACADL, ACKR4, ACSM3, ACTB, ACTG1, ADAM28, ADH1B, ADRA2A, AEBP1, AKR1C2, ALDH3A1, ANGPTL2, ANGPTL4, ANGPTL7, ANK2, ANXA1, AP3S1, APCDD1, APOE, AQP1, AQP3, AREG, ARHGDIA, ARL4A, ARL6IP5, ASPN, B4GAT1, BAMBI, BCL11A, BMERB1, BMP5, BST2, C7, CALCRL, CAV1, CAVIN1, CCDC68, CCDC80, CCK, CCL26, CCN5, CCNL1, CD34, CD63, CD81, CD99, CDC42EP3, CDKN1C, CDON, CELF2, CERS6, CFD, CHEK2, CHRDL1, CLCA2, CLDN1, CLEC2B, CLEC7A, COL12A1, COL14A1, COL17A1, COL1A1, COL1A2, COL3A1, COL4A3, COL8A1, COLEC12, COLGALT2, COXFA4L2, CPE, CPXM2, CREB5, CST3, CTHRC1, CTSC, CTSK, CTTNBP2, CXADR, CXCL10, CXCL14, CXCL8, CYB5A, CYB5R3, CYBRD1, DDAH2, DDIT4, DDX5, DEFB1, DHRS3, DPT, DSC2, DSG1, DSG3, DSP, DUSP1, DYNC1I1, EBF1, ECRG4, EDN3, EEF1A1, EEF1G, EFEMP1, EFNA1, EGLN3, EGR1, EHD3, EHF, EIF1, ENO1, ENPP1, ERCC6, ERG, ETS2, F13A1, FABP4, FABP5, FAM110C, FAM13C, FAM171B, FAU, FBLN1, FBLN2, FGFBP1, FGFBP2, FLT1, FOS, FOXC1, FOXQ1, FST, FSTL1, FTL, FXYD3, FXYD5, G0S2, GALNT6, GLCE, GPNMB, GPX4, GRP, GSN, GSTP1, HCAR3, HEY1, HGF, HLA-DRB1, HNRNPA1, HSPA5, HTRA1, ID2, ID3, IER2, IFI27, IFI6, IFITM3, IGFBP2, IGFBP3, IGFBP4, IGFBP5, IGFBP6, IGFBP7, IGSF10, IRF6, IRX5, ISLR, ITGA6, IVNS1ABP, JCAD, JOSD1, JUN, JUNB, KCNN4, KDR, KERA, KIAA0040, KLF4, KLF6, KRT14, KRT15, KRT18, KRT6A, KRTCAP3, LAD1, LAMA2, LAMA3, LCAT, LDHA, LEPR, LGALS1, LGALS7B, LMNA, LMO7, LOX, LRRFIP1, LTB4R, LTBP1, LTBP4, LUM, LXN, MAN1A1, MAP1B, MAP2K6, MCRIP1, MCTP2, METRNL, MGST1, MGST2, MIF, MIS18BP1, MME, MMP2, MPZL2, MYL9, MYOC, NACA, NAMPT, NANOS1, NAT14, NBL1, NCAM1, NEFL, NFKBIZ, NPPC, NR2F1, NTRK2, OGN, OSR2, OTULINL, OTX1, PAPSS2, PAX6, PCP4L1, PDGFRA, PDLIM2, PFDN5, PIK3R1, PITX1, PKP3, PLA2G2A, PLCB4, PLOD2, PLPP1, PLPP3, PLTP, PNISR, PPIA, PPIC, PRELP, PRRX2, PRSS23, PTGDS, PTGFR, PTTG1, RACK1, RAPGEF3, RARRES1, RASD1, RBM3, RBP1, RBP4, RBPJ, RHCG, RNF144B, RNF145, RRAS, RSPO2, S100A10, S100A11, S100A13, S100A2, S100A6, S100A8, S100A9, SAA1, SACK1A, SCEL, SCN2A, SCN7A, SDCBP2, SELENOM, SELENOP, SEMA4B, SEPTIN11, SERPINA3, SERPING1, SFN, SFPQ, SFRP4, SH3YL1, SHOX, SIPA1L1, SLC2A1, SLC35F2, SLIT3, SMIM3, SNCG, SOCS1, SOD3, SORBS2, SPARC, SPARCL1, SPINK5, SPON1, SRPX, SSR4, ST14, STEAP4, SUGCT, SYNE2, TBX2, TFF3, TGFBI, TGM1, TGM2, THBD, THBS4, THOC3, TIMP2, TMEM255B, TMEM265, TMPRSS4, TMSB10, TMTC1, TNFRSF11B, TNXB, TPT1, TREM1, TRNP1, TSC22D1, TSHZ2, TSPAN1, TSPAN13, TUBA1A, TWIST1, TXNIP, UBC, VAT1, VCAN, VIM, VIT, VMO1, WFDC1, WFDC2, WNT5A, ZFHX4, ZFP36, ZNG1B

Column: 13073_2025_1475_MOESM2_ESM.xlsx-Table_S5-Unnamed_7
Genes (405): ABCA8, ABCA9, ABI3BP, ACADL, ACKR4, ACSM3, ACTB, ACTG1, ADAM28, ADH1B, ADRA2A, AEBP1, AKAP12, AKR1C2, ALDH3A1, ANGPTL2, ANGPTL4, ANGPTL5, ANGPTL7, ANK2, ANKRD37, ANXA1, ANXA2, AP3S1, APCDD1, APOD, APOE, AQP1, AQP3, AREG, ARHGDIA, ARL4A, ARL6IP5, ASIP, ASPN, ATP1A1, B2M, B4GAT1, BAMBI, BCL11A, BMERB1, BMP5, BST2, C19orf33, C7, CALCRL, CAV1, CAVIN1, CCDC68, CCDC80, CCK, CCL26, CCN5, CCNL1, CD34, CD63, CD81, CD99, CDC42EP3, CDKN1C, CDON, CEBPD, CELF2, CEMIP, CERS6, CFD, CFH, CHEK2, CHRDL1, CLCA2, CLDN1, CLEC2B, CLEC7A, CLU, COL12A1, COL14A1, COL17A1, COL1A1, COL1A2, COL3A1, COL4A3, COL6A1, COL6A2, COL8A1, COLEC12, COLGALT2, COXFA4L2, CP, CPE, CPXM2, CREB5, CRIP1, CSRP2, CST3, CTHRC1, CTSC, CTSK, CTTNBP2, CXADR, CXCL10, CXCL14, CXCL8, CYB5A, CYB5R3, CYBRD1, CYTL1, DCN, DDAH2, DDIT4, DDX5, DEFB1, DHRS3, DKK2, DPT, DSC2, DSG1, DSG3, DSP, DUSP1, DUSP23, DYNC1I1, EBF1, ECRG4, EDN3, EEF1A1, EEF1G, EFEMP1, EFNA1, EGLN3, EGR1, EHD3, EHF, EIF1, ENO1, ENPP1, ERCC6, ERG, ETS2, F13A1, FABP4, FABP5, FAM110C, FAM13C, FAM171B, FAU, FBLN1, FBLN2, FGFBP1, FGFBP2, FHL2, FIBIN, FLRT2, FLT1, FOS, FOXC1, FOXQ1, FST, FSTL1, FTH1, FTL, FXYD3, FXYD5, G0S2, GALNT6, GAPDH, GLCE, GMDS, GPNMB, GPX4, GRP, GSN, GSTP1, H3-3B, HCAR3, HEY1, HGF, HLA-B, HLA-DRB1, HNRNPA1, HSPA1A, HSPA5, HTRA1, ID2, ID3, IER2, IFI27, IFI6, IFITM3, IGFBP2, IGFBP3, IGFBP4, IGFBP5, IGFBP6, IGFBP7, IGSF10, IRF6, IRX5, ISLR, ITGA6, ITGBL1, ITIH5, IVNS1ABP, JCAD, JOSD1, JUN, JUNB, KCNN4, KDR, KERA, KIAA0040, KLF4, KLF6, KRT14, KRT15, KRT18, KRT6A, KRTCAP3, LAD1, LAMA2, LAMA3, LCAT, LDHA, LEPR, LGALS1, LGALS7B, LMNA, LMO7, LOX, LRRFIP1, LSAMP, LTB4R, LTBP1, LTBP4, LUM, LXN, MAN1A1, MAP1B, MAP2K6, MCRIP1, MCTP2, METRNL, MGARP, MGP, MGST1, MGST2, MIF, MIS18BP1, MME, MMP2, MPZL2, MT1X, MYL9, MYOC, NACA, NAMPT, NANOS1, NAT14, NBL1, NCAM1, NEFL, NFKBIZ, NNMT, NOVA1, NPPC, NR2F1, NTRK2, OGN, OSR2, OTULINL, OTX1, PAPSS2, PAX6, PCP4L1, PDGFRA, PDLIM2, PERP, PFDN5, PFKFB3, PIK3R1, PITX1, PKP3, PLA2G2A, PLCB4, PLOD2, PLPP1, PLPP3, PLTP, PNISR, POU3F3, PPIA, PPIC, PRELP, PRRX2, PRSS23, PTGDS, PTGFR, PTN, PTTG1, RACK1, RAMP2, RAPGEF3, RARRES1, RARRES2, RASD1, RBM3, RBP1, RBP4, RBPJ, RGS5, RHCG, RNF144B, RNF145, RRAS, RSPO2, S100A10, S100A11, S100A13, S100A2, S100A4, S100A6, S100A8, S100A9, SAA1, SACK1A, SAT1, SCEL, SCN2A, SCN7A, SDCBP, SDCBP2, SELENOM, SELENOP, SEMA4B, SEPTIN11, SERPINA3, SERPING1, SFN, SFPQ, SFRP4, SH3YL1, SHOX, SIPA1L1, SIVA1, SLC2A1, SLC35F2, SLIT3, SLPI, SMIM3, SNCG, SOCS1, SOD3, SORBS2, SPARC, SPARCL1, SPINK5, SPOCK1, SPON1, SRPX, SSR4, ST14, STEAP4, SUGCT, SYNE2, TACSTD2, TBX2, TFF3, TGFBI, TGM1, TGM2, THBD, THBS4, THOC3, TIMP2, TMEM176B, TMEM255B, TMEM265, TMPRSS4, TMSB10, TMTC1, TNFRSF11B, TNFSF10, TNXB, TPT1, TREM1, TRNP1, TSC22D1, TSC22D3, TSHZ2, TSPAN1, TSPAN13, TUBA1A, TWIST1, TXNIP, UBC, VAT1, VCAN, VIM, VIT, VMO1, WFDC1, WFDC2, WNT5A, ZFHX4, ZFP36, ZNG1B
